Paper: PMC6145502
Gene lists read by software from the paper's tables and supplementary files (Rummagene). Names were converted to human gene symbols, whatever the organism studied; row order is not kept.

Column: EVL3-2-499-s015.docx-0-Ensembl_ID
Caption: gene set were selected for further analysis. The analyzed genes are shown in Table **S1**  Table S1. Psychiatric disorders‐relevant (PD) genes used in the present study. Table S2. Parameters used in coalescent simulations. Maximum likelihood values estimated from a previous study (Gravel et al., 2011) were applied to ms simulator. Table S3. The estimated impact of amino acid substitutions occurring in the human lineage for positively selected genes related to psychiatric disorders (PD‐PSGs). Table S4. The results of the McDonald–Kreitman test for the three positively selected genes related to psychiatric disorders (PD‐PSGs). P‐values are calculated by Fisher's exact test  Click here for additional data file
Genes (588): A1CF, ABCA1, ACKR3, ACSL4, ACSL6, ADAMTS2, ADARB1, ADCY5, ADCY7, ADCY8, ADCYAP1R1, ADD2, ADGRL3, ADIPOQ, ADM, ADNP, ADNP2, ADORA1, ADRA1A, ADSS2, AGT, AHI1, ALDOC, ALK, APAF1, APBA2, APOA4, APOB, APOD, APRT, AQP4, ARHGEF11, ARHGEF7, ARRB1, ARSA, ARVCF, ASCC1, ASTN1, ATF2, ATF3, ATF7IP, ATG5, ATP1A1, ATP1A3, ATP2A2, ATP2B2, ATXN1, AVPR1A, AVPR1B, B3GAT1, BACE1, BCHE, BCL9, BDNF, BECN1, BICC1, BMAL1, BMP7, BRAP, BRS3, BSN, C9orf72, CA2, CACNA1A, CACNA1C, CACNA1D, CACNB2, CACNG2, CAD, CADM1, CADPS2, CALB1, CALB2, CALY, CAMK2A, CAMKK2, CARTPT, CASK, CCKAR, CD38, CD48, CDC42SE2, CFP, CHAT, CHD8, CHGB, CHL1, CHP1, CHPT1, CHRM3, CHRM5, CHRNA2, CHRNA6, CHRNB3, CIT, CLOCK, CLSTN2, CMYA5, CNP, CNR2, CNTN4, CPLX2, CREB1, CREBBP, CREM, CRHBP, CRHR1, CRY1, CRY2, CRYM, CSF2, CSMD2, CSNK1D, CSNK1E, CSPG5, CTLA4, CTNNB1, CTNND2, CTXN3, CUX1, CUX2, CYP1A2, DAO, DBN1, DCDC2, DDC, DDIT3, DDR1, DGCR8, DGKH, DHDDS, DICER1, DIXDC1, DLG1, DLG3, DLG4, DLGAP1, DLK1, DLX1, DNASE1L3, DNM1, DNMT1, DNMT3B, DNTT, DOC2A, DOCK3, DPP10, DRD1, DRD2, DRD3, DRP2, DTNB, DUSP1, DUSP4, DUSP6, DYRK1A, EDN1, EDNRA, EFNA5, EFNB2, EGFR, EGR3, EHD3, ELAVL2, ELOVL5, EN2, EPHB1, ESR1, ESR2, ESS2, ETNPPL, F2R, F9, FAAH, FADS2, FAS, FAT1, FEZ1, FGF1, FGF2, FGFR1, FKBP4, FKBP5, FLNB, FN1, FOLH1, FOS, FOXP1, FOXP2, FUT8, FYN, GABBR2, GABRA1, GABRA2, GABRA3, GABRA4, GABRB2, GABRB3, GABRG1, GABRP, GABRR2, GAD2, GALR2, GAP43, GATA3, GCHFR, GCLC, GCLM, GFAP, GHRL, GIT1, GLI3, GLS, GNAL, GNAO1, GNB3, GNL3, GPR85, GPRC5D, GRB2, GRIA1, GRIA2, GRIA3, GRIA4, GRID1, GRIK3, GRIK4, GRIK5, GRIN2B, GRIN2C, GRIN3A, GRIP1, GRM1, GRM2, GRM3, GRN, GRPR, GSK3A, GSK3B, HAGH, HCLS1, HCN1, HCRT, HCRTR1, HDAC5, HDAC9, HFE, HIF1A, HIP1R, HMBS, HOMER1, HOXA1, HRH1, HRH2, HRH3, HSP90B1, HTR1D, HTR3B, HTR4, HTR6, HTT, IDO1, IFNG, IGF1, IGFBP2, IKBKE, IL10, IL18, IL1A, IL1R1, IL1RN, IL2, IL2RB, IMPA1, IMPA2, INPP1, INSRR, INTS8, IPO5, ISL1, ITGA2B, ITIH4, ITPR1, JARID2, KAT5, KCNH2, KCNJ6, KCNN3, KCNQ3, KCNS3, KDR, KHSRP, KIDINS220, KIF17, KLF6, KMO, KMT2A, KRIT1, KYAT3, LBX1, LEP, LEPR, LGALS3, LHPP, LHX6, LIF, LMAN2L, LMO3, LRP8, LYRM4, MAD1L1, MAGI1, MAP1A, MAP1B, MAP2, MAP2K1, MAP6, MAPK3, MARK1, MARS1, MBD2, MBD5, MC2R, MC4R, MCPH1, MCTP2, MDGA1, MECP2, MED12, MEF2A, MEGF10, MET, MMP9, MPO, MPPE1, MSRA, MTHFD1, MTHFR, MTR, MTRR, MYH9, MYO16, MYO5B, MYO9B, MYT1L, NALCN, NAPG, NCAM1, NCAN, NCOA6, NDEL1, NDUFS1, NEFM, NET1, NF2, NFIL3, NFKB1, NGF, NGFR, NHERF1, NLGN1, NLGN3, NOS1, NOS3, NPSR1, NPY1R, NQO1, NQO2, NR1D1, NR3C2, NR4A2, NRCAM, NRG1, NRG3, NRN1, NRP1, NRSN1, NTF3, NTNG1, NTNG2, NTRK1, NTS, OGG1, OPRK1, OXTR, PAG1, PAH, PAK2, PAWR, PBRM1, PCM1, PDE4A, PDE4B, PDE4D, PDE7B, PDE9A, PDIK1L, PDLIM5, PDYN, PEA15, PEMT, PENK, PER1, PFKL, PGC, PHOX2B, PIK3C3, PIK3CA, PIK3CD, PIK3CG, PITX2, PITX3, PLA2G4A, PLA2G6, PLA2G7, PLB1, PLCG1, PLP1, PLXNA2, PMCH, POLG, POMC, PPARA, PPARD, PPARG, PPARGC1A, PPIG, PPP1R1B, PPP2R2B, PPP2R2C, PPP3CC, PPT1, PREP, PRIMA1, PRKCA, PRKCB, PRKCI, PROKR2, PRSS16, PSD, PSEN1, PSEN2, PSMG1, PTCHD1, PTEN, PTGS1, PTGS2, PTPN5, PTPRA, QPCT, RABGEF1, RAC1, RARA, RARB, RASD2, RBFOX1, REM1, REN, RENBP, RFX4, RGS4, RGS5, RGS9, ROPN1L, ROR1, RORA, RORB, RPGRIP1L, RREB1, RTN4, RUNX1, RYR2, SCLY, SCN1A, SCN2A, SCN8A, SEMA3A, SEMA3D, SEPTIN4, SERPINE1, SETD1A, SETD2, SEZ6L, SFSWAP, SGCG, SGK1, SHBG, SHMT1, SIL1, SIRT1, SLC12A2, SLC12A5, SLC17A6, SLC17A7, SLC18A1, SLC18A2, SLC1A2, SLC1A4, SLC1A5, SLC1A6, SLC24A5, SLC25A12, SLC25A20, SLC25A27, SLC32A1, SLC6A1, SLC6A2, SLC6A5, SLC7A10, SLC9A9, SLIT3, SMPD1, SNAP25, SNCA, SORT1, SOS1, SOSTDC1, SP1, SP4, SPR, SPRY4, SRD5A1, SRRM2, SST, ST6GALNAC1, ST8SIA2, ST8SIA4, STAB1, STAT3, STMN1, STON2, STX1A, SULT4A1, SYNE1, SYNPO, SYP, TAC1, TACR1, TACR3, TAT, TBC1D9, TBP, TCF4, TDRD9, TEF, TERT, TF, TFAP2B, TGM2, THBS1, TIMELESS, TLR2, TLR3, TNFRSF1A, TNFRSF1B, TNR, TPH1, TPH2, TRH, TRPC3, TSC2, TSPAN18, TSPAN31, TSPAN8, TSPO, TTR, TXNRD1, TYR, TYROBP, UBE3A, UCP2, UHMK1, UNC5C, UQCRC1, USP46, VIP, VIPR2, VLDLR, WDHD1, WHRN, WNT1, WNT2, XRCC1, YWHAH, ZBTB20, ZDHHC8, ZNF436, ZNF629

Column: EVL3-2-499-s015.docx-0-Gene_name
Genes (587): A1CF, ABCA1, ACKR3, ACSL4, ACSL6, ADAMTS2, ADARB1, ADCY5, ADCY7, ADCY8, ADCYAP1R1, ADD2, ADGRL3, ADIPOQ, ADM, ADNP, ADNP2, ADORA1, ADRA1A, ADSS2, AGT, AHI1, ALDOC, ALK, APAF1, APBA2, APOA4, APOB, APOD, APRT, AQP4, ARHGEF11, ARHGEF7, ARRB1, ARSA, ARVCF, ASCC1, ASTN1, ATF2, ATF3, ATF7IP, ATG5, ATP1A1, ATP1A3, ATP2A2, ATP2B2, ATXN1, AVPR1A, AVPR1B, B3GAT1, BACE1, BCHE, BCL9, BDNF, BECN1, BICC1, BMAL1, BMP7, BRAP, BRS3, BSN, C9orf72, CA2, CACNA1A, CACNA1C, CACNA1D, CACNB2, CACNG2, CAD, CADM1, CADPS2, CALB1, CALB2, CALY, CAMK2A, CAMKK2, CARTPT, CASK, CCKAR, CD38, CD48, CDC42SE2, CFP, CHAT, CHD8, CHGB, CHL1, CHP1, CHPT1, CHRM3, CHRM5, CHRNA2, CHRNA6, CHRNB3, CIT, CLOCK, CLSTN2, CMYA5, CNP, CNR2, CNTN4, CPLX2, CREB1, CREBBP, CREM, CRHBP, CRHR1, CRY1, CRY2, CRYM, CSF2, CSMD2, CSNK1D, CSNK1E, CSPG5, CTLA4, CTNNB1, CTNND2, CTXN3, CUX1, CUX2, CYP1A2, DAO, DBN1, DCDC2, DDC, DDIT3, DDR1, DGCR8, DGKH, DHDDS, DICER1, DIXDC1, DLG1, DLG3, DLG4, DLGAP1, DLK1, DLX1, DNASE1L3, DNM1, DNMT1, DNMT3B, DNTT, DOC2A, DOCK3, DPP10, DRD1, DRD2, DRD3, DRP2, DTNB, DUSP1, DUSP4, DUSP6, DYRK1A, EDN1, EDNRA, EFNA5, EFNB2, EGFR, EGR3, EHD3, ELAVL2, ELOVL5, EN2, EPHB1, ESR1, ESR2, ESS2, ETNPPL, F2R, F9, FAAH, FADS2, FAS, FAT1, FEZ1, FGF1, FGF2, FGFR1, FKBP4, FKBP5, FLNB, FN1, FOLH1, FOS, FOXP1, FOXP2, FUT8, FYN, GABBR2, GABRA1, GABRA2, GABRA3, GABRA4, GABRB2, GABRB3, GABRG1, GABRP, GABRR2, GAD2, GALR2, GAP43, GATA3, GCHFR, GCLC, GCLM, GFAP, GHRL, GIT1, GLI3, GLS, GNAL, GNAO1, GNB3, GNL3, GPR85, GPRC5D, GRB2, GRIA1, GRIA2, GRIA3, GRIA4, GRID1, GRIK3, GRIK4, GRIK5, GRIN2B, GRIN2C, GRIN3A, GRIP1, GRM1, GRM2, GRM3, GRN, GRPR, GSK3A, GSK3B, HAGH, HCLS1, HCN1, HCRT, HCRTR1, HDAC5, HDAC9, HFE, HIF1A, HIP1R, HMBS, HOMER1, HOXA1, HRH1, HRH2, HRH3, HSP90B1, HTR1D, HTR3B, HTR4, HTR6, HTT, IDO1, IFNG, IGF1, IGFBP2, IKBKE, IL10, IL18, IL1A, IL1R1, IL1RN, IL2, IL2RB, IMPA1, IMPA2, INPP1, INSRR, INTS8, IPO5, ISL1, ITGA2B, ITIH4, ITPR1, JARID2, KAT5, KCNH2, KCNJ6, KCNN3, KCNQ3, KCNS3, KDR, KHSRP, KIDINS220, KIF17, KLF6, KMO, KMT2A, KRIT1, KYAT3, LBX1, LEP, LEPR, LGALS3, LHPP, LHX6, LIF, LMAN2L, LMO3, LRP8, LYRM4, MAD1L1, MAGI1, MAP1A, MAP1B, MAP2, MAP2K1, MAP6, MAPK3, MARK1, MBD2, MBD5, MC2R, MC4R, MCPH1, MCTP2, MDGA1, MECP2, MED12, MEF2A, MEGF10, MET, MMP9, MPO, MPPE1, MSRA, MTHFD1, MTHFR, MTR, MTRR, MYH9, MYO16, MYO5B, MYO9B, MYT1L, NALCN, NAPG, NCAM1, NCAN, NCOA6, NDEL1, NDUFS1, NEFM, NET1, NF2, NFIL3, NFKB1, NGF, NGFR, NHERF1, NLGN1, NLGN3, NOS1, NOS3, NPSR1, NPY1R, NQO1, NQO2, NR1D1, NR3C2, NR4A2, NRCAM, NRG1, NRG3, NRN1, NRP1, NRSN1, NTF3, NTNG1, NTNG2, NTRK1, NTS, OGG1, OPRK1, OXTR, PAG1, PAH, PAK2, PAWR, PBRM1, PCM1, PDE4A, PDE4B, PDE4D, PDE7B, PDE9A, PDIK1L, PDLIM5, PDYN, PEA15, PEMT, PENK, PER1, PFKL, PGC, PHOX2B, PIK3C3, PIK3CA, PIK3CD, PIK3CG, PITX2, PITX3, PLA2G4A, PLA2G6, PLA2G7, PLB1, PLCG1, PLP1, PLXNA2, PMCH, POLG, POMC, PPARA, PPARD, PPARG, PPARGC1A, PPIG, PPP1R1B, PPP2R2B, PPP2R2C, PPP3CC, PPT1, PREP, PRIMA1, PRKCA, PRKCB, PRKCI, PROKR2, PRSS16, PSD, PSEN1, PSEN2, PSMG1, PTCHD1, PTEN, PTGS1, PTGS2, PTPN5, PTPRA, QPCT, RABGEF1, RAC1, RARA, RARB, RASD2, RBFOX1, REM1, REN, RENBP, RFX4, RGS4, RGS5, RGS9, ROPN1L, ROR1, RORA, RORB, RPGRIP1L, RREB1, RTN4, RUNX1, RYR2, SCLY, SCN1A, SCN2A, SCN8A, SEMA3A, SEMA3D, SEPTIN4, SERPINE1, SETD1A, SETD2, SEZ6L, SFSWAP, SGCG, SGK1, SHBG, SHMT1, SIL1, SIRT1, SLC12A2, SLC12A5, SLC17A6, SLC17A7, SLC18A1, SLC18A2, SLC1A2, SLC1A4, SLC1A5, SLC1A6, SLC24A5, SLC25A12, SLC25A20, SLC25A27, SLC32A1, SLC6A1, SLC6A2, SLC6A5, SLC7A10, SLC9A9, SLIT3, SMPD1, SNAP25, SNCA, SORT1, SOS1, SOSTDC1, SP1, SP4, SPR, SPRY4, SRD5A1, SRRM2, SST, ST6GALNAC1, ST8SIA2, ST8SIA4, STAB1, STAT3, STMN1, STON2, STX1A, SULT4A1, SYNE1, SYNPO, SYP, TAC1, TACR1, TACR3, TAT, TBC1D9, TBP, TCF4, TDRD9, TEF, TERT, TF, TFAP2B, TGM2, THBS1, TIMELESS, TLR2, TLR3, TNFRSF1A, TNFRSF1B, TNR, TPH1, TPH2, TRH, TRPC3, TSC2, TSPAN18, TSPAN31, TSPAN8, TSPO, TTR, TXNRD1, TYR, TYROBP, UBE3A, UCP2, UHMK1, UNC5C, UQCRC1, USP46, VIP, VIPR2, VLDLR, WDHD1, WHRN, WNT1, WNT2, XRCC1, YWHAH, ZBTB20, ZDHHC8, ZNF436, ZNF629
